Source: Rummagene, which extracts columns of genes from supplementary tables. Genes are given as human symbols even where the study used another organism, and not in the table's order.

Genes (77): AGR2 COL11A1 APOH AGGF1 CPA2 C1orf56 IL33R DKK1 FOLR1 SLPI SPON1 C4A APOA1 COLEC10 MMP26 MUC5B CD164 GFOD2 CPN1 CRISP3 CLU SAA1 COL5A2 CARTPT COL4A2 POSTN SOSTDC1 ZP2 SECTM1 PDCD1LG2 THSD1 AFM PXDN PLA2G2E CLPS TFF3 COL7A1 RNASE4 CCL23 ITIH3 COMP COL3A1 AEBP1 LOX GGH ATRN PROK1 F9 CD59 TNFSF11 FN1 SFRP1 C6orf120 PCDHA10 EFEMP2 GIP CRH B4GALT1 MMP2 PRG4 CRISP2 COL6A1 AMELX SEMA3A CALR SFTPB RARRES2 BMP2 S100A9 ERBB3 CLCA4 SMR3B NBL1 WNT10B PAPPA MBL2 OPRPN
Column: pone.0052745.s003.xlsx-Table_S3-Unnamed_0
Caption: and queried these genes in DAVID database. Seventy-seven genes encoding secretory proteins were identified (**Table S3**)  77 genes that encode secretory proteins related with platinum/paclitaxel-based treatment(integrated our results with 4 previous studies). (XLSX)  Click here for additional data file

Genes (57): DYSF SDHB MYO1B FN1 COL3A1 B4GALT1 CEBPB ATRN PRG4 ASS1 WTAP LBR SLC43A3 INPP5A HMGB3 CAD PCNA CALR RIF1 AP1G1 CRH HIF1A TEAD3 ALOX5 CD59 ADPGK HCFC1 DDX18 CBFB LDHA COL5A2 ZNF74 SENP6 STIM2 ITGAE UBE2C TOP2A EXOSC10 SRSF11 BASP1 KPNA2 CNOT11 GGH ERO1A PPP2CA ZNF43 PTPN11 SGPP1 U2SURP SUZ12 CDC42EP4 FAR1 UBA2 CCNG2 HDAC2 BTBD7 AURKA
Column: pone.0052745.s009.xlsx-Table_S9-Table_S9_Signature_genes_from_4_previous_publications_which_were_listed_in_Table_2
Caption: of 10 potential serum biomarkers are overlapped with gene signatures from 4 previous publications (**Table S9**)  Signature genes from 4 previous publications which were listed in Table 2 . (XLSX)  Click here for additional data file

Genes (82): GJA4 DIRAS3 CFAP45 TPPP3 CRABP2 DNAAF1 DGAT1 IGH IGL POSTN SLC38A4 DRC3 S100A9 DNAI2 DUSP4 NSD2 TOP2A ALPP PLK2 ALDH1A1 NUDT4 RNF125 SFRP1 ZMYND10 STAR CRABP1 ALDH3B1 FOXA2 DNALI1 DLEC1 CCDC170 ALDH1A2 IFT81 PAX2 MIA2 CSPP1 COL11A1 GLDC IFI16 TFF3 NRXN3 SLC22A1 CRISP2 AP4S1 APOA1 NDC80 RNASE4 HLA-DRB4 SNX1 MAD1L1 CYP2F1 SAA1 DLK1 DYRK2 FOXD1 CRISP3 CAMTA1 SCD MAFB MUC5B EFHC1 MKI67 SOSTDC1 NPDC1 SYNE1 LOX BCAT1 ARL4A CCNA2 COMP AGR2 EZH2 CDC20 GABRP ANP32E CENPE STXBP6 CDCA8 PEMT TACC3 CITED2 GABBR2
Column: pone.0052745.s009.xlsx-Table_S9-Unnamed_1

Genes (67): TSPAN4 LPAR6 RBM39 MSH2 BLTP3A NEUROD2 ZNF148 COL6A1 TOP2A EIF2AK2 AEBP1 STK38 CHI3L2 SOX12 DCHS1 WASHC3 LSM14A ITPR2 PMM1 ZNF71 UBR5 PROK1 PSME4 CADM1 WBP4 ANKRD27 GUCY1B1 ZBTB16 SRSF3 GYPC UBE4B CBX3 SORBS3 SOS1 RBBP8 WHRN CELF1 SEMA3A RARRES2 MMP2 PLAAT1 CTSD EFEMP2 ERBB3 EML4 TREML1 GTPBP4 RUVBL2 ZDHHC9 C4A FADS2 USP1 ESF1 NCOA6 EFCAB14 SRI PRKCI PCF11 MTPAP BCL2L11 MKRN1 TPR NBL1 PPFIA3 RHPN2 SLC25A37 RPS15
Column: pone.0052745.s009.xlsx-Table_S9-Unnamed_2

Genes (1366): HSPA12A TMX4 EIF4E2 RBM39 FCGBP PES1 MTMR9 CCHCR1 ISG20L2 RRAGA ATP5F1A HNRNPDL ABHD10 NDRG1 LAMP5 PSMC3 SETX PEBP1 SPON1 MED12 MOB1A CHERP ADGRA3 RPL4 SSR1 TMEM131 MGRN1 DDR1 ENOSF1 AKAP11 EIF1B RGL2 CLDN4 GSE1 MAP4 TOP2B OFD1 LAGE3 FKBP2 MFN1 HMBOX1 POGLUT1 MTA1 ILRUN MCAM SET DAXX GOLGA1 YBX3 EIF5 FN3KRP BTG3 ATG3 PBX1 CNOT9 NAT10 ZMYND8 FBXO7 EXOC3 AIF1 TBCB BAG3 PPP1CC ARF5 CCT5 RAD54L2 STX3 SAP130 CDK2 MTMR4 SERF2 RPSA PRKCI CES2 TECR ACACA KLHDC10 LPIN2 RBCK1 TENT4A PDS5A HNRNPA3 PDCD10 BTBD1 TBL3 PHIP NDUFA1 PEX5 OSBP CSNK2B PBXIP1 TMEM168 ARPC5 PARD3 H3-3B TUBA1C TCTA TFEB NR1H3 GRPEL1 GOLPH3L HINT1 SFTPB TNPO1 TOMM70 RPL3 PNRC1 MYL12A RPS2 PSENEN TIAL1 HLA-DQB1 PMVK DOK5 CETN2 MRPL9 DCAF15 SLC25A28 METTL9 IGBP1 AGPAT1 CDC25B SLC22A5 SULT1A2 MAPK1IP1L SLC30A1 PITRM1 RPS16 CBLB ITGA3 WDR83OS SRPK2 IFNGR1 TROAP GDE1 BYSL PHB1 PPP1R8 SELENOP CDC42BPA ARL8B NISCH TTC17 ATF7IP NRIP1 JADE1 GJB1 GAPDH CLU GTF3C1 RAP2B BAZ1B BBX ARL4C NUP62 RNF24 TMCO1 DGUOK MYH11 NRDC GSPT1 TRA2A MX1 RPS9 IDS WNK1 FZD4 TRIM32 FTH1 FCER1G DHRS3 GBF1 TMPRSS4 ASNS NAB2 SCGB2A1 GMFB ZMYM4 IDE RPL10 SEC24C PRPF40A ADAR OAS1 PTK7 SMG7 ATP6AP1 TSPYL2 MYLIP TSEN34 CREBL2 CD14 PDAP1 FOLR1 UCKL1 NDEL1 CLNS1A PCNP UQCRQ NCOA1 MRPS34 PABPN1 CUL4B R3HCC1 ECHDC2 RPS27 YWHAQ YBX1 STRAP DDX54 IDH3G CIZ1 DLGAP4 CYBA PTGES3 TSN GJA1 SYNCRIP JAK1 TCF3 SRRM2 NUP93 MLH1 AFG3L2 SMC4 ZNF22 KRT17 SRSF11 TFAP2C BUB3 YWHAB DOCK1 TNFRSF1A EMX2 MEST ABCF2 CTSK KLK10 RING1 RPS29 GPRC5B ZNF532 PIK3R3 URGCP STAMBP SOX17 STAT6 LRRC47 DLG1 TCP1 GTPBP8 RPL22 FAM32A WFS1 AVPI1 XAF1 COX7A2L IGFBP3 SREK1 RTL8C TIMP1 IFITM1 PSIP1 ATP5ME SNRNP40 TRIM26 TMEM132A SERINC3 PPIL2 CS ALCAM RNF103 PRPS1 COPG1 PPM1B FAM168B IFIT1 JARID2 CA12 DNPH1 PDIA6 SCRN1 UBP1 MAFG WBP2 ATRX PXN NAP1L1 GLYR1 ATF5 MTG1 ALG6 PDE4C CCDC51 UQCR10 ANKRD27 TST EAPP HNRNPA2B1 RBBP8 ORC4 RARG GPD1L IMPDH2 CSE1L AIP RSRP1 PPP1R11 LARP1 STK24 WBP11 VAT1 RPL28 ME2 SECTM1 FKBP4 RAP2A TKT GLRX5 GPX4 SF3A1 MAFB SUPT4H1 CRTC1 SIRT2 MEAF6 MEA1 RAI2 KDM2A ANXA7 TUSC2 LYPLA1 SORL1 EZH1 SLC43A3 CLTC RESF1 DRP2 ZBTB5 CCNF CD248 CLSTN1 ZZZ3 IFNGR2 FMR1 YARS1 AK2 NAA50 SVIL MISP FBXL5 TMED10 FLNA DHX16 RHOF ATP5F1B MRPL24 FTL CIRBP BEX4 ODR4 RPL31 DNAJB12 ACTR1B HNRNPC ID2 YIF1A MAPK6 PTOV1 CDIPT UBE2S CYFIP2 COL4A1 ATP1B1 LSM5 G3BP2 SCAF11 IQGAP1 INO80B FBXL14 XPO6 TBC1D9B LDB1 BZW2 CMC4 UPF1 KPNB1 PCBP4 CLTB CHMP1B ELOVL1 PCIF1 H2AZ2 MAT2A FARSA GALNT1 TAX1BP1 KHDC4 PNN MID1IP1 PPP3CB LRFN4 PGAP2 AHCYL1 RBM4 SEMA4C COL6A1 SLC25A6 MED24 DHCR24 UMPS FBL TRIAP1 ESD LYPLA2 U2AF2 FEZ2 PSMD8 SORD EBP ARHGDIA EIF4G1 SLBP DDIT4 SPINT2 LOXL2 CLP1 MSRB2 CDK19 SPSB3 HGSNAT PIM1 TRIM22 RRM2 DR1 CHMP2B MYL12B SPTLC1 HMGXB4 UBE3B MYH14 ITPRID2 DNM1L RBM23 HNRNPF PRUNE1 RIOK3 TIPARP CNPY2 COX17 IFT38 RAB31 TSPYL4 ZNF580 JRK GBP1 TMEM147 DDX41 NOP14 TXNL1 SINHCAF FOXM1 PARP6 ATP5MC2 OSBPL2 NDUFV1 ZNF24 MCRS1 RPL29 CSF1R TGFB1I1 PSMD5 QTRT1 PRR14 AUTS2 NME1 MRPL28 SNRPC VCAN TMEM9B PTP4A2 TIMM8B LGMN CCND1 ITGAE NEU1 UBE2H RSL1D1 RRAS SDAD1 NAA40 RGL1 AP2S1 NINJ1 CAMLG ORAI3 TBCA MST1 CKS2 ABCC1 BNIP3L SPATA20 PFDN6 FAM222B WAC LDOC1 EIF1AX RAB5C JTB MZT2B CTBP1 BCL7C TRIP13 YWHAH COL7A1 MAP2K3 EEF1A1 MLX BAZ2B ADK PRRC2A RHOD RECK NECTIN2 COMMD4 BIRC2 MAP3K3 SRPRB DHCR7 RNPS1 YIPF6 APEH RPL36A SENP6 CST3 COPS7A GAS1 HNRNPK RTRAF AKR1C1 AP3S2 EIF2AK2 NET1 PSMB5 RAI14 MNT PARVA R3HDM1 MYC RBBP4 TULP3 BHLHE41 TCF7L2 TRIM33 SLC25A24 MCCC1 CDC37 PNP SSPN ZFAND6 ENC1 ISG15 KLK11 TRIM44 PPM1F HPN RSL24D1 CCNA1 BLTP2 PSMB7 ST7 UNC5B KIAA0930 SLC25A5 TRIM14 COL1A1 KHNYN BST2 STAG2 STK38L GORASP2 TYW1 C6orf62 STAU1 CAST TLK2 BMS1 BICD1 MSL2 INAVA HSBP1 CBX6 PER1 PPIA RAF1 PIP4K2C WWC1 TNIP2 IDH1 RAB15 EIPR1 UGT2B28 PREPL TM9SF3 NELFCD IFI6 FAM53B DDX21 MRPL15 MAP1LC3B MARCKSL1 ASF1B EIF3K TSC1 DALRD3 PABPC1 PMPCA AK1 IQCB1 SH3BP5 KBTBD2 ACVR2A GDPD5 TUT4 ID4 ADD1 TOMM34 SLC7A8 TGIF1 UBE2D2 PPP1CB PRSS23 LYN GMPR2 ENSA REC8 COPS6 ATP6V0C GNAS GLA BANP WDR6 PTPN12 PLCXD1 PGRMC1 TNPO2 TET3 PNO1 CNOT4 AHCY GSTA4 RCL1 TP53I3 LBR SLC10A3 PTDSS1 MSH6 MTDH FKBP3 SEC63 HNRNPH3 WDR1 ARF6 ATAT1 DCP1A ZNF185 MPDU1 MRPS18A PABPC3 DICER1 TTC31 VBP1 WDR48 RPS21 SRD5A1 ALDH3A2 LGALS3BP MINK1 FOSL2 NOTCH2 SDR39U1 CGGBP1 MBD4 KCMF1 TSC22D4 LRRC8D BMPR1A NSF ROGDI IL1R1 CKS1B PTRH2 MZT2A FUBP1 GTSE1 ATP5MJ SNX3 SMARCD3 KLK7 RPL15 MCOLN1 ZNF324 RPS12 TNFSF10 RSAD1 GNAI3 VAMP3 MECP2 MAGED2 DGKA PREP WWC3 FASTK PKN2 ZWINT RAB5IF SKIC2 PWP1 FN1 OGT MBOAT2 COL3A1 KPNA1 KPNA6 ELK1 NDUFB4 KDELR3 MMADHC RBM5 FOXO1 SPOP CAPRIN2 TOPBP1 ARL6IP5 FAM111A CARS1 PSMD14 TNFAIP1 PHC1 CAND1 GNG5 PLEKHO2 PEG10 NPR1 SUB1 EPAS1 OXSR1 NELFB YTHDF2 FHIP2B TUG1 RPF1 NOTCH3 COX7B TEAD4 COX7A2 NDRG2 SRSF1 RAD23A TCEAL9 THAP4 HARS2 PRKAR1A LSM14A PTEN AHSA1 M6PR MLF1 TUBGCP2 EPB41L2 SART3 TMA7 NDUFAB1 TM9SF2 CALM1 TACC3 GLT8D1 TPRKB NELFE U2AF1 MCTS1 FKBP11 SLPI ACTG1 SMARCE1 MAEA RPS17 GPATCH8 NDUFS8 SPARC CNOT1 CPD RER1 FURIN ESRP1 GTPBP6 PARN HSD17B8 GOLGB1 ARHGAP1 PPP1R15A HMGB3 NPRL2 DHX30 UBB AP3S1 PRELP NOP2 RMND5A CNOT2 PTPA DNASE2 POLR2B RPS4X NPEPPS ATXN7L3B TNFRSF25 MECOM FLNB SSR4 CDK4 TRIM37 VEZF1 ROCK1 MKRN1 PGLS AKAP17A CUTA SOCS5 FXR1 ASAP1 EIF2S2 OSBPL9 STAT3 MRPS27 UBXN7 DNAJB1 ZNF544 KIF20A FGFR1 CDK20 DNAJC11 IPO13 SP110 OBSL1 GORASP1 RABGGTB SS18L1 PXMP4 AKAP1 BCLAF1 AP1M2 CBX1 SMIM7 ZMIZ2 THADA PDCD4 FCGRT SNRPE DNAJA3 FAF2 ADSL RPL7 PCOLCE KIF5B MORF4L2 KAT5 LRP6 SNRPD2 COX6A1 PAK2 SH3GLB1 MXD4 AACS DARS1 TCTN3 SERP1 DCTN1 LUC7L3 MXRA7 IMPDH1 IKBKB NUDT3 TARBP2 RAB14 NACA RALB PPP2R5A GMPR ARID5B PKP4 NONO PSMC5 SEMA4D CDK13 WT1 RERE PLAAT4 SLC7A5 SMYD3 DUSP11 DPYSL3 IMMT HARS1 SCCPDH UFM1 PRC1 ZBED1 TPP2 CTSF RPL23 HMOX1 FSTL1 ZNF574 GTF3C2 FAM89B CCNI USP14 SCARA3 PTMA ZDHHC6 SGTA CUX1 WDR13 KDM5B RTL8A ASXL2 STRA6 BRD2 SNRPG RBM38 DDAH2 EZR CDC20 PSMD10 ALDH18A1 TTC19 F11R SLC25A16 HOXB7 CD99 BTG1 PUM1 MYDGF NEDD8 PDIA5 METAP2 BCL6 RNF19B EXOC7 GBP2 ODC1 MSLN COPB2 WDR82 MSL3 RMND5B SPRY4 MMP14 TCTN2 PIGF HK2 PITPNA C3 PRKCSH IRAK1 PPP1R10 LGTN EMD SON YTHDF1 TPD52 SIN3B HNRNPU SAFB UTP6 ETF1 ATXN2 CYB5A PRRC2C NOP10 MTHFD2 ZXDC PCBP1 USP4 SETD3 VWA1 XBP1 KDM4A COL6A2 SSBP3 GABBR1 SLC35A2 RANBP2 HNRNPA0 CNPY3 TMED5 SNX6 SSR2 P4HA2 GPX1 SEC11A ADSS2 PLXND1 CD164 ITGA5 NR2F6 HBB CHST3 TPM4 LRRC41 AKAP8 NSFL1C AP2A2 SRSF2 FZD6 ECE1 ARL2BP LMO4 SPCS1 IFI44 CTCF NFATC2IP LARP4 TXNL4A STXBP2 DLG3 EML2 TRIOBP MRPL11 ACIN1 FNBP4 GET3 ILF3 DNAJB9 TARS1 CCT6A TRIP12 NKTR PCCB RAC1 NADK SND1 EYA2 TEX10 HMGB1 NUP54 ZNF446 ETHE1 SS18L2 NIT2 FNBP1 PQBP1 ARMCX2 TSPYL1 ZFC3H1 PTTG1 TGIF2 ZSCAN18 ANAPC5 SPG21 ACTR1A PCMT1 CHMP4A SH3BGRL CLDN3 SERBP1 RBM6 GNAI2 LRIG1 PCBP2 TMEM59 NCOA4 PJA1 IFT25 FLOT2 GPBP1L1 MICU1 SMARCC1 COG2 VGLL4 SZRD1 SRSF4 CRK CEP57 RNF11 BEX3 ESR1 PIK3C2B COL6A3 UTP18 UXT UGP2 GRHPR PSMB3 PITPNB ATP5IF1 SLC50A1 RNF187 MGST3 CD163 APOE TLE2 COL5A2 HPF1 HNRNPA1 SSH1 FXYD3 RBMX FTSJ3 DYNLRB1 SMAP1 PGK1 RNF130 DYRK4 NUP214 DNAJC7 RPL13A GHITM JADE2 CDC42BPB TMEM165 VPS28 C19orf53 OSBPL8 GGA3 RNASE1 SLC25A38 TSC2 PRPSAP1 PNISR POLD2 H2AC25 MTARC1 PGM1 MAOB SCP2 TRA2B SUPV3L1 ZC3HAV1 LSM2 ARHGEF2 SETD1B OAT FAF1 NUDCD3 SEMA3B GID8 CDH1 MTF2 ZMYND11 KEAP1 TSPAN31 SNF8 COLGALT1 TRIB1 RAB2A FNDC3B CYB5R1 PSMA6 NEK9 TSKU LIMK2 HADH TTC1 CTPS1 ATG101 SLC9A6 PDCD6 ITGA7 POLR1C LSR ST13 ESS2 LST1 TMBIM4 UQCRC2 ZNF721 GIT1 TIMM17A TNPO3 DKC1 ZNF292 KPNA2 TPX2 ACY1 NOP56 IP6K1 LY6E TPD52L2 BCL11A KDM5A PRDX6 ARHGEF18 BABAM1 VDAC3 CREBBP SLC52A2 PEX10 CCS AKR1A1 KRAS ATP2B4 TAF6 IFT20 DAG1 KLHL9 UQCRFS1 ARL6IP1 SLC38A2 RAMP1 PEX19 LCMT1 ACVR1B ELAVL1 RPA3 TUBA4A SRP54 S100A1 ARID1A IFI44L CALR MTMR1 PRORP USP33 CTBP2 CHD4 CZIB NFE2L1 NELFA CDK5RAP3 ITM2C MED21 STRADA ELF4 NUDT9 AP2B1 NAPA SFPQ NDUFS7 TSC22D3 MBD1 YPEL5 CEP170B ABHD11 NIPSNAP1 SLC25A36 SGPL1 TYK2 PLPP3 CCNC DHX15 TMEM164 PLOD2 DAP SUGP2 SLC35E1 PINK1 NDUFAF3 ZMPSTE24 S100A6 STX7 TAB2 PAM ARF3 COL4A2 PKP3 AGRN MRFAP1L1 SKP1 USP7 FOXO3 KIF5C CUL7 FBXO21 TES RAB8A TSR2 VAMP8 SCAP RAB5B POGK USP1 SIAH2 S100A2 PLA2G6 STAT1 LAMP2 KIFC1 USP39 IPO5 INTS8 EOLA1 PTBP1 EDEM1 LRIG2 RAB9A PKM HEXB WNT10B CAMK2G HPRT1 OXA1L NGLY1 U2SURP HAUS4 LSM4 EPHA1 TCF12 PRPH COMMD9 AKAP13 TRAPPC12 PRCP PERP SCNN1A RPL26L1 TMEM258 TRIP6 TFG DDX23 HOOK2 SMARCA4 NSD2 CYC1 ITSN1 PPP2R3A UCP2 PXDN NREP PDXDC1 CARHSP1 SUZ12 NDRG3 NPM3 EFCAB14 SNX4 TSPAN6 FUT8 YME1L1 TIMELESS DNAH3 AIFM1 TSPAN3 RNF4 OPHN1 IFI27 IFI16 EXTL2 MRPS12 RNF139 BAD RBM22 CDS2 UPF3B TAF9 MXRA8 WIZ MARCKS NT5DC2 KLHDC3 FAHD2A HOXD4 SF3B5 CD200 NFYB
Column: pone.0052745.s009.xlsx-Table_S9-Unnamed_3

Genes (18): CXXC4 PSMD4 CLCA4 AFM RNASEL SLC17A7 TRIM15 ESR2 LMO1 PDCD1LG2 HSD17B2 ZP2 TNFSF11 PAPPA OPCML MVK AFF1 SEMA4F
Column: pone.0052745.s007.xlsx-Table_S7-Table_S7_Importance-scores_of_18_genes_in_de-correlated_model; pone.0052745.s007.xlsx-Table_S7-Unnamed_3
Caption: Importance-scores of 18 genes in de-correlated model. (XLSX)  Click here for additional data file

Genes (341): LRRC19 PAPPA SOX14 CLDN8 RTF1 SH2B1 PCDHA10 AMELX F9 PADI3 ARHGEF9 TBP HMHB1 NECAB2 CNGA1 PRKAB2 AFM ZNF287 USP21 PCNX1 ZSCAN32 ABLIM3 CD7 PAH NEK1 LDLRAP1 MROH9 LRRK1 NEUROG3 TRAFD1 LIG3 HOXB9 GIP MAPK7 H2AC15 NLRP1 GPR17 TRIM31 HHAT NUDT9 RECQL5 CPN1 RNF208 GPR35 ATP6V0A1 ELAC2 ST7L HRC SLC10A1 GTF2H5 SMYD5 ZNF668 CNR1 GPATCH3 NCSTN ATP6V1G2 SNRPE MYO1A NKIRAS2 CIAO1 NOS1 NIT1 MAPK3 MTNR1A SLC17A7 CCNF ZNF787 GYPB UTY ZFY METTL4 N4BP3 GFOD2 DKK1 LMO1 MAP3K9 GPR52 SF3B4 NTSR1 AHI1 OPRPN PSD TRIM10 DISC1 MED9 ZNF200 SMR3B DOC2A TMEM181 SYNGR1 NF1 HDAC6 EFNA3 ZP2 SSX3 ENTREP3 TADA2A NOL3 NSL1 HBP1 HSD17B3 PDCD1LG2 ALX1 SSX2 VPS72 EPN2 PLA2G6 CCDC144A MAPK10 PIGC CCDC28B FLRT1 RAMP2 H4C7 GNPDA1 GPR85 ACTR6 SPRR3 ACRV1 ACOXL MBL2 CLCA4 UBE2I MRPL9 CLDN17 KDM2A CTAG2 APOH PI4KB OPCML LCOR MPZ NLE1 UBE2NL AFF1 COLEC10 TNKS ZNF749 PKLR AGGF1 ENSA SIRT3 ODR4 SLC17A6 PPP3CC BRF2 CEACAM7 PHLPP1 SLC35A2 TDRKH OMP UBE2Q1 PLA2G2E FAM124B EZH1 UTP25 OSBPL7 NCAM2 FANCA NAGLU TRIM15 ELAC1 EPM2A SHANK2 BMP2 GPR25 SCNM1 MAGEA12 APAF1 GABRB3 KIF17 PCDHA2 SALL1 HSD17B2 OPA3 PSMB4 CPA3 CRYAA IGSF9B HCN4 SETDB1 ADH1C SCYL3 UTP15 CXXC4 SEMA4F MTX1 ST18 C5AR2 RHOT1 ITIH3 RPAP1 TMEM11 SLC6A4 MDM2 TRMT1L SRP14 TNS4 ANGEL2 MRPL24 MMP26 KLRC3 BLMH PGCKA1 METTL25B IQSEC3 NFS1 TIMM17B DDX23 SNAP91 NTRK3 TMEM53 KCNA5 INTS15 AKR7A3 CYTH4 RPL19 CDKN2AIP PDCD2 F2RL3 ZNF286A RCC1L CARTPT GK2 NFATC4 DRG2 BCL9 SOX18 ARAP1 PLA2G4B CDH17 ERBB2 RXYLT1 ALDH9A1 CPA2 ARHGEF11 MVK BIN3 TARS2 CRYBG2 PSMB1 SLC8A2 PSMD4 CCT3 DCAF8 CYP2C9 GFI1B KCNJ14 MYH8 GAN CCL23 USP22 SSR2 TEDC2 CCDC198 ADAM19 RIPOR2 TBX21 LCMT2 CACYBP ETNK2 ZFP37 GRIK4 ACTR5 IL33R SYF2 ZNF174 SCAMP3 CCNT1 RABEP2 VAPB DEDD MYOG SERF2 CDHR2 C1orf56 TTC31 ARHGAP6 DDX3Y C6orf120 CAMK2B OR7A5 SMARCD1 C1orf35 ELK3 ATPAF2 CHD1L ENOPH1 HOXD10 CLPS MGAT4C CEP250 METTL13 TMUB2 FAM120C KRTAP5-9 KYAT1 NUDT13 RET H3-3A NUBP2 RBM19 CCDC121 CA10 TIPRL CLCN7 CHTOP WDR59 CARD10 KLHL25 STX6 B3GNT4 ZNF764 RPUSD2 XYLB CASP3 TNFSF11 RNASEL PTH1R SYNPO2L PAFAH2 EHMT1 CACNA1H FOXE3 MAPKBP1 THSD1 PRG3 AGPAT3 GPA33 SLC12A6 SNX27 PGAP3 CATSPERG SMARCE1 ARNT PYGM ACTN2 ESR2 GGA2 KDM5D HRH2
Column: pone.0052745.s001.xlsx-Table_S1-Unnamed_0; pone.0052745.s006.xlsx-Table_S6-Table_S6_Importance-scores_of_349_genes_in_predictive_regression_model; pone.0052745.s006.xlsx-Table_S6-Unnamed_3
Caption: computed for each gene equal its correlation with the supervised principal component predictor. See **Table S1**  Gene list of the 349-gene signature. (XLSX)  Click here for additional data file

Paper: PMC3531383 (part 2 of 2)
